Paper: PMC12789010 (part 3 of 3)
Gene lists read by software from the paper's tables and supplementary files (Rummagene). Names were converted to human gene symbols, whatever the organism studied; row order is not kept.

Column: 41375_2025_2815_MOESM3_ESM.xlsx-RIME-Unnamed_17
Genes (704): A1BG, A2M, ABL2, ACAA2, ACIN1, ACLY, ACP1, ACTA2, ACTB, ACTBL2, ACTC1, ACTN4, ACTR2, ACTR3, ADAR, ADD1, ADD3, AFM, AGPAT1, AGT, AHCTF1, AHCY, AHNAK, AHSG, AIP, AJUBA, AKAP8, AKNA, AKR1C1, ALB, ALDH18A1, ALDOA, ALYREF, AMBP, ANXA1, ANXA2, ANXA6, AP2A1, APCS, API5, APOA1, APOA2, APOA4, APOB, APOC3, APOE, APOH, ARCN1, ARFGAP2, ARHGAP25, ARHGAP30, ARHGAP45, ARHGAP9, ARHGEF1, ARHGEF6, ARID1A, ARID3B, ARPC1B, ARPC2, ARPC4, ARPC5, ARPC5L, ASXL1, ATAD2, ATAD3A, ATP13A4, ATP1A1, ATP2A1, ATP2A2, ATP5F1A, ATP5F1B, ATXN2L, AZGP1, BCLAF1, BMS1, BRSK1, BRSK2, C1QTNF9B, C1R, C1S, C2, C3, C4B, C4BPA, C5, C7, C8A, C8B, C9, CA1, CACNA1B, CALML5, CAPG, CAPN1, CAPZA1, CAPZA2, CBFB, CBX3, CBX5, CCAR1, CCAR2, CCDC43, CCDC88B, CCT2, CCT3, CCT5, CCT6A, CCT8, CD247, CD2BP2, CDC37, CDC5L, CDV3, CFH, CFI, CFL1, CHCHD3, CHD4, CHERP, CHTF8, CHTOP, CIC, CIRBP, CLTA, CLTB, CLTC, CLU, CMYA5, COL7A1, COPA, COPB1, CORO1A, CP, CPN2, CPSF1, CPSF2, CPSF6, CPSF7, CSE1L, CSK, CSTF2, CTBP2, CTRB1, CYRIA, DAB1, DBN1, DBNL, DCTN1, DDX17, DDX19A, DDX21, DDX23, DDX24, DDX39A, DDX39B, DDX3X, DDX46, DDX47, DDX5, DEF6, DHX15, DHX38, DHX9, DIAPH1, DNAJB1, DNAJC8, DNAJC9, DNMT1, DOCK10, DOK2, DPYSL2, DYNC1H1, DYNC1I2, EBNA1BP2, EDC4, EDEM3, EDF1, EEF1A1, EEF1D, EEF1G, EEF2, EFHD2, EFTUD2, EHD1, EIF3D, EIF3I, EIF4A1, EIF4A3, EIF4H, ELAVL1, ELF1, EML4, ENO1, ENO2, EOMES, EPRS1, ESYT1, ESYT2, ETV3, EVL, EWSR1, EZR, F2, FARSA, FASN, FAU, FBL, FBRS, FBXO8, FCER1G, FCGR3A, FCN3, FEN1, FGB, FGG, FIP1L1, FJX1, FLII, FLNA, FLOT1, FLOT2, FMNL1, FOXK1, FTSJ3, FUBP1, FUBP3, FUS, FYTTD1, G6PD, GANAB, GAPDH, GATAD2A, GC, GMFG, GNAI2, GNL2, GPATCH8, GPR137, GRAP2, GSE1, GSN, GSTP1, GTSE1, GUCY2F, H1-1, H1-10, H1-2, H1-3, H1-5, H2AC1, H2AC13, H2AC8, H2AX, H2AZ2, H2BC1, H2BC11, H2BC3, H2BC4, H3C12, H4C8, HBA2, HBB, HCFC1, HCLS1, HINT1, HMCN1, HMG20A, HMGB1, HMGB2, HMGN1, HMGN3, HMGN4, HNRNPA0, HNRNPA1, HNRNPA2B1, HNRNPA3, HNRNPAB, HNRNPC, HNRNPCL1, HNRNPD, HNRNPF, HNRNPH1, HNRNPH3, HNRNPK, HNRNPL, HNRNPM, HNRNPR, HNRNPU, HNRNPUL1, HNRNPUL2, HP, HP1BP3, HPX, HRG, HSD11B1, HSP90AA1, HSP90AB1, HSPA2, HSPA5, HSPA8, HSPA9, HSPD1, HTATSF1, IFI16, IK, IKZF1, IKZF3, IL16, ILF2, ILF3, ILKAP, IMMT, IQGAP1, IRF2BPL, IRF4, ITGB2, ITIH1, ITIH2, ITIH4, JPT1, JUNB, JUND, KHDRBS1, KHSRP, KLKB1, KMT2A, KNG1, KRT1, KRT10, KRT2, KRT5, KRT6B, KRT9, KTN1, LASP1, LBR, LCK, LCP1, LDHA, LHX4, LMNA, LMNB1, LMNB2, LRCH4, LRRC28, LRRFIP1, LSP1, LUC7L, LUC7L2, LUM, MACROH2A1, MAK16, MAP4, MAPRE1, MAPRE2, MATR3, MBD2, MCM2, MCM3, MCM4, MCM5, MCM6, MCM7, MDC1, MICALL1, MIDEAS, MINK1, MKI67, MPHOSPH10, MRPL14, MSH6, MSN, MTA2, MTDH, MTHFD1, MUC5AC, MVP, MYH11, MYH9, MYL12A, MYL6, MYL6B, MYO18A, MYO1F, MYO1G, NAP1L1, NASP, NCAPH, NCOR1, NCOR2, NEDD8, NEFH, NELFA, NFATC2, NFKB2, NHERF1, NLK, NONO, NOP2, NOP53, NOP56, NOP58, NPM1, NUCLEOLIN, NUMA1, NUP107, NUP153, NUP155, NXF1, OLFM4, OPTN, OR4K2, ORM1, ORM2, OSTF1, OTOG, PABPC1, PABPN1, PAK2, PARP1, PARP3, PCBP1, PCMT1, PDCD5, PDCL, PDIA3, PDLIM2, PDS5A, PFDN1, PFN1, PGK1, PHF3, PHGDH, PIN1, PKM, PLEC, PLEK, PLG, PNN, POLDIP3, POLR2A, POLR2B, PON1, PPIA, PPP1R12A, PPP1R18, PPP1R8, PPP6R1, PRDM1, PRDX2, PRKDC, PROS1, PRP4K, PRPF19, PRPF3, PRPF38A, PRPF6, PRPF8, PRRC2A, PSMA1, PSPC1, PTBP1, PTGDS, PUS1, PXN, RAB8A, RAB8B, RAC2, RAD21, RALY, RAN, RASAL3, RBBP4, RBBP7, RBM10, RBM14, RBM15, RBM3, RBM33, RBM34, RBM39, RBM4, RBM8A, RBMX, RBP4, RCC1, RCC2, RDX, RNF113A, RNF2, RNF213, RNF40, RNPS1, RPA1, RPA2, RPA3, RPL10A, RPL11, RPL12, RPL13, RPL14, RPL18, RPL19, RPL21, RPL22, RPL23A, RPL24, RPL26, RPL27A, RPL28, RPL29, RPL3, RPL31, RPL32, RPL34, RPL35, RPL38, RPL4, RPL6, RPL7, RPL7A, RPL8, RPN1, RPS10, RPS11, RPS14, RPS16, RPS17, RPS19BP1, RPS2, RPS20, RPS23, RPS28, RPS3, RPS3A, RPS7, RPS8, RPSA, RSBN1L, RSL1D1, RTCB, RUNX3, RUVBL1, RUVBL2, SAMHD1, SARNP, SART1, SCAMP3, SCIN, SEC16A, SELENOP, SEPTIN2, SEPTIN6, SEPTIN7, SEPTIN9, SERBP1, SERINC1, SERPINA1, SERPINA3, SERPINA4, SERPINA6, SERPINC1, SERPIND1, SERPINF2, SERPING1, SF1, SF3A1, SF3A3, SF3B1, SF3B2, SF3B3, SFPQ, SH3BGRL3, SH3KBP1, SIN3B, SIPA1, SLTM, SMARCC1, SMARCC2, SMARCD1, SMARCE1, SMC1A, SMC3, SND1, SNRNP200, SNRPA, SNRPD3, SNW1, SON, SP100, SP3, SPATA31D1, SPCS2, SPTAN1, SPTBN1, SPTY2D1, SRRM2, SRRT, SRSF1, SRSF10, SRSF11, SRSF2, SRSF3, SRSF5, SRSF6, SRSF7, SSB, SSRP1, STAT4, STK10, STK4, STMN1, SUB1, SUMO2, SUN2, SUPT16H, SUPT5H, SUPT6H, SYCP2L, SYNE1, SYNGAP1, TACC1, TAF15, TAGLN2, TAP1, TARDBP, TBC1D10C, TBCA, TBL1X, TBL1XR1, TCF20, TCOF1, TCP1, TES, TF, THRAP3, TLE3, TLN1, TMEM109, TMOD3, TMPO, TNFSF9, TOMM34, TOR1AIP1, TPM3, TPM4, TPR, TPRKB, TPX2, TRA2A, TRA2B, TRIM28, TSLIG3B, TTPA, TTR, TUBA1A, TUBA4A, TUBB4A, TUBB4B, TXLNA, TXNDC17, U2SURP, UBA1, UBB, UBC, UBR5, UBTF, UNC13D, USH2A, USP5, UTRN, VASP, VIM, VIRMA, VPS26A, VTN, WAPL, WARS1, WASF2, WDHD1, WDR1, WDR36, WDR43, WTAP, XRCC1, XRCC5, XRCC6, XRN2, YBX1, YBX3, YLPM1, YWHAB, YWHAH, YWHAZ, ZAP70, ZC3H11A, ZC3H14, ZC3H4, ZC3HAV1, ZC3HC1, ZFTA, ZNF483, ZNF706, ZYX

Column: 41375_2025_2815_MOESM3_ESM.xlsx-APEX2-Unnamed_5
Genes (1788): AAAS, AATF, ABCE1, ABCF1, ABI3, ABRACL, ACAA2, ACACA, ACADVL, ACAP1, ACAT1, ACD, ACIN1, ACLY, ACO2, ACOT7, ACTA1, ACTG1, ACTL6A, ACTN1, ACTN4, ACTR1B, ACTR2, ACTR3, ACTR8, ADAR, ADCY7, ADD1, ADD3, ADH5, ADNP, ADRM1, AFDN, AGAP2, AGK, AGO1, AGO2, AHCTF1, AHCY, AHDC1, AHNAK, AK3, AKAP13, AKAP17A, AKAP8, AKAP8L, AKAP9, AKNA, AKR7A2, ALDOA, ALDOC, ALKBH5, ANAPC1, ANAPC7, ANK3, ANKRD12, ANKRD44, ANP32E, ANXA1, ANXA11, ANXA2, ANXA6, ANXA7, AP1B1, AP1G2, AP1M1, AP2A1, AP2M1, APC, APEX1, API5, APOBEC3B, APOBEC3C, APOBEC3D, APOBEC3F, APOBEC3G, AQR, ARAP1, ARF1, ARHGAP1, ARHGAP25, ARHGAP30, ARHGAP4, ARHGAP45, ARHGAP9, ARHGDIA, ARHGDIB, ARHGEF1, ARHGEF12, ARHGEF2, ARHGEF6, ARID1A, ARID2, ARL6IP4, ARNT, ARPC1B, ARPC2, ARPC3, ARPC4, ARRB2, ASB4, ASCC3, ASH2L, ATAD2, ATAD3A, ATAD5, ATF1, ATF7IP, ATM, ATP1A1, ATP1B1, ATP2A2, ATP5F1A, ATP5F1B, ATP5F1C, ATP5MF, ATP5MG, ATP5PB, ATP5PD, ATP5PO, ATP6V1A, ATP6V1B2, ATRX, ATXN2L, ATXN7, AURKB, AZGP1, B2M, BABAM2, BACC1, BAG2, BANP, BAZ1B, BAZ2A, BBX, BCAS2, BCCIP, BCL11B, BCL2L2, BCL7A, BCLAF1, BCR, BDH1, BKGD, BLM, BLTP1, BMS1, BOD1L1, BOP1, BPTF, BRD1, BRD4, BRD7, BRIX1, BRMS1, BRPF1, BSN, BST2, BUB3, C14orf93, C1QBP, C1orf174, C1orf35, C2CD5, CAAP1, CACNA1B, CACYBP, CAD, CALML5, CALR, CAMK2A, CAMK2B, CAMK2D, CAMK2G, CANX, CAP1, CAPN1, CAPN2, CAPNS1, CAPRIN1, CAPZA1, CAPZA2, CAPZB, CARD19, CARD9, CARHSP1, CARM1, CARMIL2, CBFB, CBX3, CBX4, CBX5, CCAR1, CCAR2, CCDC50, CCDC88B, CCDC9, CCM2, CCNY, CCT2, CCT3, CCT4, CCT5, CCT6A, CCT7, CCT8, CD48, CD70, CD74, CDC23, CDC27, CDC37, CDC42, CDC5L, CDC73, CDK11B, CDK12, CDK9, CDKN2AIP, CDSN, CEBPZ, CELF2, CENPB, CENPF, CETN2, CFAP20, CFL1, CGGBP1, CHAMP1, CHCHD3, CHD3, CHD4, CHD8, CHD9, CHERP, CIC, CISD2, CIZ1, CLIC1, CLINT1, CLK3, CLPP, CLTA, CLTC, CMAS, CNBP, CNN2, CNOT1, CNOT11, CNOT2, CNOT6L, CNOT7, CNTROB, COIL, COL11A1, COL12A1, COL17A1, COL1A1, COL2A1, COL3A1, COL4A1, COL5A2, COL7A1, COMT, COPA, COPB1, COPB2, COPG1, COPS2, COPS4, COPS8, CORO1A, CORO1C, CORO7, COX4I1, CPNE1, CPNE3, CPOX, CPSF1, CPSF2, CPSF3, CPSF4, CPSF6, CPSF7, CPT1A, CREB1, CREBBP, CRIP1, CRKL, CRTC3, CRYBG1, CS, CSDE1, CSK, CSNK1A1, CSNK2A2, CSRP1, CSTB, CSTF1, CSTF3, CTC1, CTCF, CTPS1, CTR9, CTSC, CTSD, CTSW, CWF19L1, CXXC1, CYB5R3, CYFIP2, DARS1, DAXX, DAZAP1, DBNL, DCAF1, DCAF7, DCD, DCK, DCP1A, DCP1B, DCPS, DCTN1, DCTN2, DCXR, DDB1, DDB2, DDX1, DDX17, DDX18, DDX20, DDX21, DDX23, DDX24, DDX27, DDX39A, DDX39B, DDX3X, DDX41, DDX46, DDX47, DDX5, DDX50, DDX52, DDX54, DDX56, DDX6, DDX60, DECR1, DEF6, DEK, DENND1C, DGCR8, DGKA, DGKZ, DHRS7, DHX15, DHX30, DHX36, DHX57, DHX8, DHX9, DIDO1, DIS3, DKC1, DLAT, DLD, DLST, DMAP1, DNAJA1, DNAJA2, DNAJB6, DNAJC13, DNAJC9, DNM2, DNMT1, DNPEP, DNTTIP1, DOCK10, DOCK11, DOCK2, DOCK8, DOK2, DPF2, DPF3, DPYSL2, DSG1, DSN1, DSP, DTX3L, DUSP11, DYNC1H1, DYNLL1, DYNLL2, DYRK1A, EDC3, EDC4, EED, EEF1B2, EEF1D, EEF1G, EEF2, EFHD2, EFR3A, EFTUD2, EGR2, EHMT1, EIF2S1, EIF2S2, EIF2S3, EIF3A, EIF3B, EIF3C, EIF3F, EIF3G, EIF3H, EIF3I, EIF3L, EIF4A1, EIF4A3, EIF4E, EIF4G1, EIF5A, EIF6, ELAVL1, ELF1, ELL, ELMO1, ELOB, ELOC, EMD, EML4, EMSY, ENO1, EOMES, EP400, EPRS1, EPS15, ERAP1, ERCC2, ERH, ERLIN2, ERO1A, ERP44, ESD, ESYT1, ESYT2, EVL, EWSR1, EXOSC1, EXOSC10, EXOSC2, EXOSC4, EXOSC5, EXOSC6, EXOSC7, EXOSC8, EXOSC9, EZH2, FAM111A, FAM120A, FAM76A, FAM76B, FASN, FBL, FBXW11, FCGR3A, FDXR, FEN1, FERMT3, FGD3, FGFR1OP2, FIP1L1, FKBP15, FKBP8, FLG, FLG2, FLI1, FLII, FLNA, FLNB, FLOT1, FLOT2, FMC1, FMNL1, FMR1, FRG1, FSIP2, FTSJ3, FUBP1, FUBP3, FUS, FXR1, FXR2, FYB1, FYTTD1, G3BP1, G3BP2, G6PD, GANAB, GAPDH, GAR1, GATA3, GATAD1, GATAD2A, GATAD2B, GATD3, GCLM, GFI1, GIGYF2, GIMAP4, GIT1, GIT2, GLE1, GLIPR2, GLRX, GLRX3, GLYR1, GMIP, GMPS, GNA13, GNAI2, GNAI3, GNB2, GNG2, GNL3, GNL3L, GNLY, GOLGA3, GOLGA8N, GOLGB1, GPATCH1, GPATCH8, GPD2, GPRIN3, GPX4, GRB2, GRHPR, GSK3B, GSN, GSR, GSTK1, GSTP1, GTF2H1, GTF2H2C, GTF2H3, GTF2I, GTF3C1, GTF3C2, GTF3C3, GTF3C4, GTF3C5, GTPBP1, GTPBP4, GZMA, GZMB, H1-3, H1-5, H2AC1, H2AC7, H2BC14, H3-4, H4C1, HADHA, HADHB, HAT1, HBA1, HBG1, HCFC1, HCLS1, HDAC1, HDAC2, HDAC3, HEATR1, HECA, HELLS, HELZ, HELZ2, HEPH, HIC1, HINT1, HIRA, HIRIP3, HK1, HLA-A, HLA-B, HLA-C, HLA-DRA, HLA-DRB1, HMG20B, HMGB1, HMGB2, HMGXB4, HNRNPA0, HNRNPA1, HNRNPA2B1, HNRNPA3, HNRNPAB, HNRNPC, HNRNPD, HNRNPDL, HNRNPF, HNRNPH1, HNRNPH2, HNRNPH3, HNRNPK, HNRNPL, HNRNPLL, HNRNPM, HNRNPR, HNRNPU, HNRNPUL1, HNRNPUL2, HP1BP3, HPRT1, HRNR, HSD17B10, HSD17B12, HSP90AA1, HSP90AB1, HSP90B1, HSPA1B, HSPA1L, HSPA4, HSPA5, HSPA8, HSPA9, HSPD1, HSPH1, HTATSF1, HUWE1, HYCC1, HYOU1, IAH1, IARS2, ICE1, IDH2, IFI16, IGFN1, IK, IKBKG, IKZF1, IKZF2, IKZF3, IKZF4, IL16, ILF2, ILF3, ILKAP, IMMT, IMPDH2, INO80, INO80E, INPP4A, INPP5D, INTS1, INTS10, INTS11, INTS12, INTS13, INTS14, INTS2, INTS3, INTS4, INTS5, INTS6, INTS7, INTS8, INTS9, IPO7, IPO9, IQGAP1, IQGAP2, IRF2BP1, IRF2BP2, IRF2BPL, IRF4, IRS2, ITGAL, ITGB1, ITGB2, ITSN2, IWS1, JADE2, JAK3, JUND, JUP, KANSL1, KANSL2, KANSL3, KAT2B, KAT5, KAT6A, KAT6B, KAT7, KCNAB2, KDM1A, KDM2A, KDM2B, KDM3A, KDM3B, KDM4B, KDM5A, KDM5C, KDM5D, KDM6A, KEAP1, KHDRBS1, KHSRP, KIF20A, KIF22, KIF23, KIF2A, KIF2C, KIF4A, KIFC1, KLC1, KLF13, KMT2A, KMT2B, KMT2C, KMT2D, KPNA1, KPNA3, KPNA4, KPNA6, KPNB1, KRI1, KRT1, KRT10, KRT13, KRT14, KRT16, KRT17, KRT2, KRT3, KRT4, KRT5, KRT6A, KRT6B, KRT78, KRT80, KRT9, L3MBTL3, LACTB, LARP1, LARP7, LAS1L, LASP1, LATS1, LBR, LCK, LCP1, LDHA, LENG8, LEO1, LGALS1, LGALS7, LIG1, LIG3, LIMD1, LIME1, LIMS1, LMNA, LMNB1, LMNB2, LPXN, LRCH1, LRCH3, LRCH4, LRIF1, LRRC47, LRRC59, LRRFIP1, LRRFIP2, LSM12, LSM14A, LSM2, LSM3, LSM4, LSP1, LUC7L3, LUZP1, LYAR, LYN, LYPLA1, LYZ, MACF1, MACROH2A1, MAGOH, MAK16, MAP4, MAP7D1, MAPK1, MARF1, MAT2A, MAT2B, MATK, MATR3, MAU2, MBD1, MBD2, MBD3, MBNL1, MCCC1, MCM2, MCM3, MCM3AP, MCM4, MCM5, MCM6, MCM7, MCRS1, MDC1, MDH2, MDN1, ME2, MEAF6, MED11, MED12, MED13, MED14, MED16, MED17, MED20, MED23, MED25, MED27, MED30, MED4, MEN1, MGMT, MGST3, MIA2, MIDEAS, MIF, MIS12, MKI67, MLLT6, MMP25, MMS19, MNAT1, MOGS, MORC3, MOV10, MPG, MPHOSPH8, MPLKIP, MPRIP, MPST, MRE11, MSH2, MSH6, MSL1, MSL2, MSL3, MSN, MT-ATP6, MT-CO2, MT1G, MTA1, MTA2, MTCH2, MTF2, MTHFD1, MTPAP, MTPN, MTREX, MYADM, MYBBP1A, MYCBP2, MYH9, MYL12B, MYL6, MYLK, MYO18A, MYO1C, MYO1F, MYO1G, MYO5A, MYO9B, NACC1, NAP1L1, NAP1L4, NAPA, NAT10, NBL1, NBN, NCAPD2, NCBP1, NCKAP1L, NCOA5, NCOR1, NDC1, NDUFS1, NDUFS3, NDUFV1, NDUFV2, NEDD1, NEK9, NELFB, NFATC2, NFATC3, NFKB1, NFKB2, NHERF1, NIBAN1, NIFK, NINL, NIPBL, NKRF, NKTR, NME2, NMNAT1, NNT, NOC2L, NOL11, NOL6, NOL8, NOL9, NOM1, NONO, NOP2, NOP56, NOP58, NOP9, NOSIP, NPM1, NRF1, NSA2, NSD3, NSL1, NSMCE1, NSMCE2, NSMCE3, NSMCE4A, NSUN2, NT5E, NTHL1, NUCLEOLIN, NUDT16L1, NUDT21, NUDT5, NUMA1, NUP107, NUP133, NUP153, NUP155, NUP160, NUP188, NUP205, NUP210, NUP214, NUP35, NUP37, NUP43, NUP50, NUP54, NUP58, NUP62, NUP85, NUP88, NUP93, NUP98, NUSAP1, NVL, NXF1, OAS2, OAS3, OASL, OGDH, OGFR, OGT, OLA1, OPTN, ORC1, OSBPL8, OSTC, OSTF1, OTUB1, OTUD4, OXCT1, P4HB, PA2G4, PABPC1, PABPC4, PAF1, PAG1, PAICS, PARN, PARP1, PARP14, PARP9, PATL1, PAXX, PBRM1, PCBP1, PCBP2, PCF11, PCID2, PCK2, PCM1, PCMT1, PCNA, PCYT1B, PDCD11, PDCD4, PDCD6, PDCD6IP, PDCD7, PDHA1, PDIA3, PDIA4, PDIA6, PDLIM2, PDLIM5, PDLIM7, PDS5A, PDS5B, PEAK3, PEF1, PELP1, PFKL, PFKP, PFN1, PGAM1, PGAM5, PGK1, PHB1, PHB2, PHC2, PHC3, PHF1, PHF10, PHF11, PHF12, PHF14, PHF2, PHF3, PHF5A, PHF6, PHF8, PHIP, PHRF1, PI4KA, PICALM, PIK3CD, PIK3R1, PIP4K2A, PKM, PLCG2, PLEC, PLEKHF1, PLG, PLPP7, PLRG1, PML, PNMA6E, PNN, PNPLA6, POGZ, POLD1, POLDIP3, POLR1B, POLR2A, POLR2B, POLR2C, POLR2E, POLR2H, POLR2J, POM121C, POP1, POT1, PPAN, PPIA, PPIB, PPIL1, PPIL2, PPM1G, PPP1CA, PPP1CB, PPP1R10, PPP1R12A, PPP1R12C, PPP1R18, PPP1R7, PPP1R9B, PPP2CA, PPP2R1A, PPP2R2B, PPP6C, PPP6R1, PQBP1, PRDX1, PRDX2, PRDX3, PRDX5, PRDX6, PREX1, PRF1, PRKACB, PRKAR1A, PRKAR2A, PRKCH, PRKCQ, PRKDC, PRMT1, PRP4K, PRPF19, PRPF31, PRPF38A, PRPF38B, PRPF4, PRPF40A, PRPF6, PRPF8, PRSS3, PSD4, PSIP1, PSMC1, PSMC4, PSMC5, PSMC6, PSMD1, PSMD11, PSMD14, PSMD2, PSME1, PSME3, PSPC1, PSTPIP1, PTBP1, PTBP3, PTK2B, PTPN1, PTPN22, PTPN6, PTPN7, PTPRA, PTPRC, PUF60, PURA, PWP2, PXN, PYCARD, PYHIN1, QKI, QRICH1, RAB10, RAB11A, RAB14, RAB18, RAB1B, RAB2B, RAB37, RAB5A, RAB5B, RAB5C, RAB7A, RAB8A, RAC2, RACGAP1, RACK1, RAD21, RAD50, RAE1, RAI1, RALY, RAN, RANBP2, RANBP9, RANGAP1, RAP1A, RAP2B, RARS1, RASAL3, RAVER1, RB1, RBBP4, RBBP5, RBBP6, RBBP7, RBCK1, RBM10, RBM12, RBM12B, RBM14, RBM15, RBM15B, RBM17, RBM19, RBM22, RBM25, RBM27, RBM34, RBM39, RBM4, RBM45, RBM4B, RBM5, RBM6, RBM7, RBM8A, RBMS1, RBMX, RBMXL1, RBPJ, RCC1, RCC2, RCOR1, RCOR3, RCSD1, RECQL, REL, RELA, RELB, RFC1, RFC2, RFC3, RFC4, RFC5, RFTN1, RGS19, RHOA, RIF1, RING1, RIOX1, RMI2, RMP64, RNF169, RNF2, RNF20, RNF213, RNF214, RNF31, RNF40, RNGTT, RNH1, RNMT, RNPS1, ROCK1, RPA1, RPA2, RPA3, RPL10, RPL10A, RPL11, RPL12, RPL13, RPL13A, RPL14, RPL15, RPL17, RPL18, RPL18A, RPL19, RPL21, RPL22, RPL23, RPL23A, RPL24, RPL26, RPL27, RPL27A, RPL28, RPL29, RPL3, RPL30, RPL31, RPL32, RPL34, RPL35, RPL35A, RPL36A, RPL36AL, RPL37A, RPL38, RPL4, RPL5, RPL6, RPL7, RPL7A, RPL7L1, RPL8, RPL9, RPLP0, RPLP1, RPLP2, RPN1, RPN2, RPRD1B, RPRD2, RPS10, RPS11, RPS12, RPS13, RPS14, RPS15A, RPS16, RPS17, RPS2, RPS20, RPS23, RPS24, RPS26, RPS27, RPS27A, RPS28, RPS3, RPS3A, RPS4X, RPS5, RPS6, RPS6KA3, RPS6KA5, RPS7, RPS8, RPS9, RPSA, RRAS2, RRBP1, RRP1, RRP12, RRP1B, RRP7A, RRP8, RSBN1, RSL1D1, RSU1, RTCA, RTCB, RTF2, RTRAF, RUNX1, RUNX2, RUNX3, RUVBL1, RUVBL2, S100A10, S100A11, S100A4, S100A9, SACM1L, SAFB, SAFB2, SAMD1, SAMD9, SAMHD1, SAMM50, SAP18, SAR1B, SART1, SART3, SAXO6, SBF1, SBSN, SCAF1, SCAF11, SCAF4, SCRIB, SDCBP, SDHA, SDHB, SEC13, SEC16A, SEC22B, SEC23A, SEC23B, SEC23IP, SEC24C, SEC31A, SEC61B, SEH1L, SENP1, SENP3, SENP7, SEPTIN1, SEPTIN2, SEPTIN6, SEPTIN7, SEPTIN9, SERBP1, SERPINB1, SERPINB12, SERPINB9, SETD1A, SETD2, SETX, SF1, SF3A1, SF3A2, SF3A3, SF3B1, SF3B2, SF3B3, SF3B4, SF3B6, SFPQ, SFSWAP, SFXN1, SH2D1A, SH2D3C, SH3GLB1, SHFL, SHKBP1, SHMT2, SIKE1, SIN3A, SIN3B, SINHCAF, SIPA1, SIRT7, SKP1, SLC1A4, SLC25A1, SLC25A11, SLC25A12, SLC25A20, SLC25A24, SLC25A25, SLC25A3, SLC25A5, SLC25A6, SLC2A1, SLFN5, SLTM, SLX4, SMAD2, SMARCA2, SMARCA4, SMARCA5, SMARCB1, SMARCC1, SMARCC2, SMARCD1, SMARCD2, SMARCE1, SMC1A, SMC2, SMC3, SMC4, SMC5, SMC6, SMCHD1, SMN1, SMNDC1, SMPD4, SMU1, SNAP23, SND1, SNRNP200, SNRNP40, SNRNP70, SNRPA, SNRPA1, SNRPB, SNRPC, SNRPD1, SNRPD2, SNRPD3, SNRPE, SNRPF, SNRPG, SNTB1, SNTB2, SNU13, SNW1, SNX18, SON, SP1, SP100, SP110, SP140, SP3, SPCS3, SPEN, SPOUT1, SPTAN1, SPTBN1, SQOR, SQSTM1, SRBD1, SRCAP, SRP14, SRP9, SRPRB, SRRM1, SRRM2, SRRT, SRSF1, SRSF10, SRSF11, SRSF2, SRSF3, SRSF5, SRSF6, SRSF7, SRSF9, SSB, SSBP1, SSRP1, ST13, STAG2, STAT1, STAT3, STAT4, STAT5A, STAT5B, STAU2, STIM1, STK10, STK17B, STK24, STK39, STK4, STOM, STOML2, STRAP, STRIP1, STRN, STRN4, SUGP2, SUN1, SUN2, SUPT16H, SUPT20H, SUPT3H, SUPT4H1, SUPT5H, SUPT6H, SUZ12, SYMPK, SYNCRIP, SYNE1, SYNE2, SYNE3, TADA1, TAF1, TAF15, TAF4, TAF5, TAF5L, TAF6L, TAF9B, TAGLN2, TALDO1, TAP1, TAP2, TAPBP, TARDBP, TASOR, TBC1D2B, TBK1, TBL1XR1, TBL2, TBL3, TBX21, TBXAS1, TCAF2, TCEA1, TCF20, TCIRG1, TCOF1, TCP1, TDP1, TDRD3, TENT2, TERF1, TERF2, TERF2IP, TES, TEX10, TFAM, TFCP2, TFIP11, THAP11, THEMIS2, THOC1, THOC2, THOC3, THOC5, THOC6, THRAP3, THYN1, TINF2, TKT, TLN1, TMA16, TMCO1, TMEM201, TMEM209, TMEM33, TMOD3, TMPO, TMPRSS13, TNPO1, TNPO3, TOE1, TOLLIP, TOMM70, TONSL, TOP1, TOP2A, TOP2B, TOP3A, TOR1AIP1, TP53BP1, TPI1, TPM3, TPM4, TPR, TPX2, TRA2A, TRA2B, TRAF1, TRAF2, TRAF3, TRAF3IP3, TRAP1, TRERF1, TRIM22, TRIM24, TRIM25, TRIM26, TRIM27, TRIM28, TRIM33, TRIM38, TRIM56, TRIM65, TRIP12, TRIR, TRMT1L, TRRAP, TSLIG3A, TSLIG3B, TSPO, TTC7A, TTN, TUBA1B, TUBA1C, TUBA4A, TUBB, TUBB4B, TUBG1, TUBGCP2, TUBGCP3, TUBGCP6, TUFM, TWF2, TXN, TYK2, U2AF1, U2AF2, U2SURP, UBA1, UBE2D2, UBE2I, UBE2L3, UBN1, UBTF, UBXN1, UCKL1, UHRF2, UNC45A, UNK, UPF1, UQCRC2, URB1, URB2, USP10, USP11, USP15, USP28, USP39, USP48, USP7, USP9X, UTP18, UTP20, UTRN, VAPA, VASP, VAV1, VCP, VDAC1, VDAC2, VDAC3, VEZF1, VIM, VIRMA, VPS18, VPS35, VPS37B, VPS72, VRK1, VRK3, VTN, WAC, WAPL, WARS1, WASF2, WDR1, WDR12, WDR18, WDR3, WDR33, WDR36, WDR37, WDR43, WDR46, WDR5, WDR6, WDR75, WDR76, WDR91, WIZ, WRNIP1, WTAP, XAB2, XPC, XPNPEP1, XPO1, XPO5, XPOT, XRCC1, XRCC5, XRCC6, XRN1, XRN2, YBX1, YEATS2, YLPM1, YTHDC1, YWHAB, YWHAE, YWHAG, YWHAH, YWHAQ, YWHAZ, YY1, ZAP70, ZBTB1, ZBTB14, ZBTB2, ZBTB25, ZBTB35, ZC3H11A, ZC3H14, ZC3H18, ZC3H4, ZC3H7A, ZC3HAV1, ZCCHC8, ZFC3H1, ZFP36L2, ZFR, ZFX, ZGPAT, ZKSCAN1, ZMYM2, ZMYM3, ZMYM4, ZMYND11, ZMYND8, ZNF106, ZNF207, ZNF217, ZNF22, ZNF283, ZNF292, ZNF318, ZNF326, ZNF384, ZNF414, ZNF429, ZNF512, ZNF512B, ZNF592, ZNF609, ZNF638, ZNF644, ZNF668, ZNF679, ZNF687, ZNF800, ZRANB2, ZYX
